Paper: PMC12300392
Source: Rummagene, which extracts columns of genes from supplementary tables. Genes are given as human symbols even where the study used another organism, and not in the table's order.

Column: pathogens-14-00629.nxml-Table_1-Cellular_Target
Genes (11): HLA-E, PVR, TNFSF10, NCR3LG1, MICB, FAS, NCR3, CD58, NECTIN2, MICA, ULBP2

Column: pathogens-14-00629.nxml-Table_1-Cellular_Receptor
Genes (6): NCR3, CD226, KLRK1, FAS, KIR2DL1, CD2
